Paper: PMC3074931
Gene lists read by software from the paper's tables and supplementary files (Rummagene). Names were converted to human gene symbols, whatever the organism studied; row order is not kept.

Column: v1.xml-Table_3-UniProt_EntryName
Genes (5): ACTB, CKB, CNP, MT-CO2, UQCRC2
